Source: Rummagene, which extracts columns of genes from supplementary tables. Genes are given as human symbols even where the study used another organism, and not in the table's order.

Genes (147): RRP1B, MRPS16, COQ7, EPHB3, WIZ, AKR1C2, UBQLN4, INTS6, KPNA3, OMD, TLR2, COMMD3, JAM2, POLD2, PIP4K2A, TAX1BP3, PTPRE, PCM1, NUDT19, THOC6, KAT7, SLC12A9, ZC3H14, APOL3, PLEKHF2, ACSL5, PLIN4, NIP7, MED24, ATAD1, GNA15, KIF11, MYO5A, EIPR1, RASAL2, NME7, PIK3CB, QTRT2, MT-CO3, MAB21L4, STRN4, SDR16C5, IGF2BP3, ATP6AP2, BCHE, IL6ST, L2HGDH, CADM1, NIPBL, CEACAM8, UEVLD, RIF1, FBXO7, CTDP1, TOR3A, TBC1D1, POF1B, TOR1B, PLP2, GATAD2A, MASP1, CHAMP1, TMEM245, SLC35B2, GRAMD4, RNF149, NEDD4L, SACK1B, NFU1, UTP25, VPS53, PYM1, SGCE, CPN1, PAXIP1, TXNDC9, MORC2, GLRX5, NLRP2, INTS4, CNPY3, FAT2, OSTC, DHX37, SELENOF, BCAT1, CLN5, GPATCH8, CLPX, LIPA, FHIT, SSC5D, STX5, OSBPL1A, ARFGAP1, TFAP2C, CYB5R4, LSM12, UBE2F, TLR3, DDX31, BCAR1, STX18, PFKFB2, CHKB, KTI12, PPOX, HDGFL2, TMF1, CHMP2B, VCAM1, MKI67, NUDT18, NCF2, DNAJB2, CENPF, NVL, LRRC8E, ABR, COMMD1, TTC9C, TPRG1L, EXOSC9, CIAPIN1, OPHN1, GSDMC, G3BP2, GPR107, UTP4, PLXNA1, TPX2, INPP4B, NOL9, CWF19L1, ATP11C, HMCES, APP, HCCS, IVNS1ABP, WDR43, PANX1, ATP1A2, INTS10, MTHFD2, TARBP1, PRTN3, NSUN5
Column: peerj-12-17444-s001.xlsx-Test_g_VS_Control_g有无差异分析-Gene_Name

Paper: PMC11216203
